Paper: PMC3259089
Source: Rummagene, which extracts columns of genes from supplementary tables. Genes are given as human symbols even where the study used another organism, and not in the table's order.

Column: 1757-2215-4-21-S2.XLSX-Sheet1-Elevated
Caption: (two different cultures). The raw data were deposited in the Gene Expression Omnibus database [GEO:GSE**2**]  Additional file 2Genes simultaneously elevated in all three drug resistant phenotypes. The table lists all 45 genes simultaneously altered in all three resistance phenotypes (cisplatin, doxorubicin, and paclitaxel), and the fold change is indicated for each  Click here for file
Genes (60): SERPINE2, MATN3, ANXA1, ACADVL, ACTL6A, CUEDC1, GABARAPL1, SMCO4, SOX21, UBE2V2, SALL4, AVEN, SPOCK2, CITED4, VDAC3, ACTN1, NCOA1, EPAS1, PLAGL2, RFTN1, PLAAT3, MAPK13, UGT1A6, TXN, CHCHD10, A1CF, LARP4B, RNF144A, CDH26, FZD4, KANK4, MAF, RHOU, ZDHHC7, FOXA2, SCARF2, CKLF, BRI3, CACHD1, ITIH2, ADAM15, L1TD1, HES1, DSP, GPX3, PSMA5, ACADM, DMKN, NCOA3, NPC2, MLLT11, NFIL3, POFUT2, RASIP1, RIPOR2, TLE1, RBPMS2, CCL26, HK2, TUBB3

Column: 1757-2215-4-21-S1.XLSX-Sheet1-Symbol
Caption: the cell lines clustered according to the drug used in generating the resistance (Figure **1**)  Additional file 1Genes differentially expressed between sensitive and resistant cell lines. The table lists the 845 genes significantly altered in the drug resistant cell lines. The fold change is indicated for each gene in each resistance phenotype (cisplatin, doxorubicin, and paclitaxel)  Click here for file
Genes (812): ANTXR1, SCPEP1, NUDT9, MAN2B2, CEBPD, RGL1, MLLT11, MRPS22, NIPSNAP1, TUBB3, CD96, SGK1, NAPRT, LAMA5, TIPARP, G6PD, GTSF1, CBX3, RPS20, H2BC5, HSD17B4, CDK5, MYH4, SERF1B, PRKCSH, FAM107B, DNTTIP1, PRXL2A, SAP30L, UBL3, CHIC2, MRPL38, H2AC6, TRIM37, SRRM2, SOX4, SLC25A28, PPP2R1A, CAPN5, SNX10, HPSE, NR1H2, PPRC1, ILF3, SEPHS2, TPM1, H3-3B, WSB1, MUC1, SCAMP3, TCN1, NCOA3, SMYD3, PSG11, PEX10, MVP, ZFYVE21, CRELD2, PRCP, TSPAN8, FUT4, TFRC, PPP1R16A, ITIH2, PLAAT3, RAP2A, TP53I13, EHF, FTL, EIF4A2, CADM1, RUNX1, LGALS3BP, PAM, NUP153, MSRB2, CYSTM1, TRPV6, FRG1, CIB1, ACTR1A, STAT1, PRSS1, IKBKB, CALM1, ECI2, GOLGA5, AMBP, PALLD, TRPV4, AGPAT5, SALL4, STEAP3, A2M, ALKBH3, NUAK1, L1TD1, WDR41, PRTFDC1, NFKB1, GNE, RPA1, COPS7B, ACTN1, SNCAIP, BRIX1, TMX1, SMCO4, TSPAN12, STK36, VCAN, DDIT4, ITGAV, MSMB, BPNT2, GPC3, PAK1IP1, MPPE1, ITGA2, SERPIND1, CCL26, SNX5, POFUT2, RRP15, RHOC, CTSC, ECH1, CMAS, EPHB6, PHLDB1, SIPA1, IMPA1, PRSS3, MED30, PCBP2, PUM1, SMPDL3A, KLF9, MYEOV, ARSL, RALB, RENBP, EEF1A2, TMED1, TCIM, CGN, INSIG2, UST, IFITM3, FTSJ1, PURB, REG4, DGCR6L, TRAPPC2L, AACS, CPVL, IGF2BP3, FGB, TSPYL5, SLC75A1, SPOUT1, CTAG2, RHOU, RRAGC, SLPI, UBB, DMKN, ISOC1, KLK1, PDLIM1, FUT8, FOXD1, CTXN1, PKIB, PHGDH, CFDP1, EFNB2, THBS1, TXNIP, SH3BGRL3, TXNDC12, SMS, CYP26B1, WFS1, JAM3, RCC1, CLYBL, CCND3, ELF1, MRPL41, PAFAH1B3, KANK4, SLC16A5, BZW2, SPTBN1, PI3, CKB, POLR2I, PSMF1, RALGPS1, ERH, ZNF511, EPCAM, SIRT7, ANXA1, H1-2, RBPMS2, LUM, PSMB2, SPOCK2, PTDSS1, ACTL6A, RPS19, SAP30, TMEM98, ME2, TLE1, PIAS3, VASN, EHD1, ELOC, CPSF1, MAP4K3, CAPNS1, WWP1, NR1H3, DDIT4L, RPL10A, COIL, CDC50A, RUNDC3B, CFH, RFTN1, INTS10, SCARF2, SNRNP40, S100A6, IFNGR1, MORC4, MT1F, PPARGC1A, ACOT13, MTFR1, RNF19A, ELF3, FZD5, PSMB4, TRIM28, MTHFS, WDR72, CCN2, MATN2, ZNF22, VAMP3, ZMIZ1, ETS1, CMTM7, POU2F2, SIX5, SLC3A1, THOC3, CREB3L2, RBP1, GLO1, BCKDHA, NCOA1, CCL20, APOA1, PPAT, GCLC, RPS15, MEST, CUEDC1, COLGALT1, CXCL8, PROS1, NIBAN2, H2BC12, C6orf62, DHCR24, NCOR2, PPIAL4A, SDCBP, BSDC1, CBX1, GULP1, NCK2, RARA, ADAM15, TFAM, CMTM8, EIF2S3, PEPD, ZNF532, GBP2, RNF167, MRPL22, VEZF1, TOMM34, KIFAP3, EBPL, SMAD6, EIF3H, CDR2, SDSL, NOS3, PPP2R5A, SNTB1, PLEKHA4, SRPRB, IGF2BP2, MAN1B1, AGR2, HLTF, PTTG1IP, FNBP1, MAPK3, SDHB, LAMP2, GNPDA1, DYNLL2, SLC26A6, MRPL24, TSC22D3, MATN3, GSE1, RIDA, AIF1L, SET, STX3, SLC12A9, TUBG2, BCL6, LRG1, AHSA1, CD44, NFIL3, HPS6, IGFBP7, ARL5A, PRNP, GCA, QSOX2, INTS8, ATP6AP1, POM121, RPL7, LACTB2, POMGNT1, TMBIM1, ANAPC11, LEPROTL1, RRAGD, HDHD5, GRAMD1A, STRN3, PFN2, AHNAK, PALM, PACSIN2, SRM, CD9, CEACAM6, UQCRB, MAOA, LRRN4, PTMS, GARRE1, FRAT2, TNFRSF11B, PHACTR2, SCYL2, CYBA, SOX21, A1CF, ABCB1, RAB9A, EDC4, IL20RB, CCNY, GALR2, TMED9, C19orf12, FGG, TRAPPC4, VDAC3, RALY, EID2, CHCHD10, THAP7, TM4SF1, EP400, CLTC, URI1, BORCS6, WDR12, FBXO21, GADD45A, PLSCR4, CALU, PRSS8, MYG1, OSTC, MMADHC, GNG11, CAMK2N1, DSP, ARHGAP21, SBF1, PCCB, TPT1, TMEM87A, KIF5B, LIPA, TFF2, TIMP1, PLAGL2, CHKA, CES2, EEF1D, SLIRP, LSS, GPX3, SCRG1, PTPA, WTAP, MRM3, LGMN, SF3A3, MUTYH, FMOD, BBX, SAT1, NMU, COPS5, ADAP2, LMNA, GUCD1, C5, GPX2, DEPTOR, ZDHHC7, C3orf52, MED15, CPD, NUDT14, FEZ2, H1-10, PSMC5, BTG3, HARS1, RPL36AL, UBE2G1, SLC52A2, ITFG1, STX5, RAB2B, CDH11, PLEKHG3, CYB5B, MFGE8, CCT3, SH3BGRL2, DPYSL3, GABARAPL1, CDK6, YBX3, NUDT21, RIPOR2, PRKDC, ALB, PSME2, MRGBP, IRF2BP2, FABP5, LPXN, AARS1, DCUN1D3, AVEN, ARHGAP27, ARL6IP5, PLEKHA5, NCSTN, EIF3B, TAGLN2, APOC1, KPNA1, TXN, CEBPA, NHERF1, PUF60, NTS, ARID3A, DYNC1H1, PRAME, ZNF428, HK2, CYP51A1, ARF4, DDX17, PHIP, POLB, PEBP1, AKR1C3, SLC19A3, RPS3A, CRYZ, LCP1, CADM4, RASIP1, CKLF, CDC42EP4, HGH1, DHRS7, MAGOH, CTSL, CTNNA1, UBE2E2, FAM53C, CASP4, SH3KBP1, NDFIP2, TBC1D7, CASZ1, VAMP7, SPINT2, SLC33A2, PRKCA, AGA, MAEA, GNL1, ABCC4, MAF, YY1, ASXL2, FOXQ1, RPL39, NFKBIE, EIF3K, SOX9, NQO1, COL18A1, NNMT, S100P, PTPRK, RUSC1, RHPN2, VSIG1, YME1L1, VCX, CREBBP, DUSP3, MFSD1, BRI3, MYLIP, RPS6KB1, LAMA3, SIL1, NSDHL, ATAD2, MAD2L2, ABCE1, CLDN23, SMARCD2, SERPINH1, RHBDF1, PSMD10, CCN1, PLEKHO1, IL4R, MTERF3, BTG1, SDC4, STRADA, DARS1, LTV1, APOE, ANKRD13A, RHOB, CDK7, PKP2, ADH1A, CAVIN1, GRAMD2B, GGH, ZMYM6, NEK6, PPP2R2A, ACADVL, MRPL20, COL17A1, FZD4, THOC1, ADISSP, PRDX6, GALC, CEACAM5, CHST9, RDX, AKR1B1, PHB1, ATP5F1C, SUN1, TJP2, RARRES2, SCD, SERPINB6, PITHD1, LYAR, PSMD8, DGCR6, MTMR11, GALNT4, TAX1BP3, MYO10, ATP5IF1, DHCR7, BAMBI, SPINK1, PFKP, COBLL1, KLK13, PLAUR, LIN28B, NCOA7, MARCKS, B4GALT7, GAGE5, ADAM9, HSPA5, PSMA5, FTH1, CITED2, LAMB1, ACBD3, GLRX5, NPC2, ANKRD10, CSRNP1, LRIG3, BCKDK, GAGE6, EBF1, RGS4, TLK2, IFITM1, MALSU1, RNF144A, HDAC1, SERTAD2, UBE2V2, C5orf15, MICOS13, TSC22D4, CLCA1, ZNF526, MAP4K2, RAB31, DPM3, DCK, HK1, PRICKLE1, PYCR1, DGUOK, HIBADH, PPIC, TMEM208, CERK, SLC29A2, ALDH2, COPS3, TMEM237, PPIL3, ENC1, UGT1A6, FOXA2, PRSS2, C8orf33, CFB, HECTD1, AP1S1, NDUFV2, RGS5, ADH1C, ADCY3, ENY2, NFKBIA, TFPI, TBCB, ISG15, CASK, EPAS1, FIS1, CDH26, PON2, RFX5, ADD1, LARP4B, LDHA, SERPINE2, IGF2, PPP1R14A, ECHDC2, PSMB7, ACOT7, FNDC3B, KAT2A, USF2, APRT, TMEM39B, QDPR, ACTN4, PDIA5, CFI, FKBP11, YARS2, CALM2, MRPL37, ZNF83, BUD23, CLDND1, HNRNPDL, MRPS7, IFITM2, PEX11B, NUDC, SPP1, DNAJB11, ANXA10, CXCL6, MXD4, B3GNT6, SIDT2, PRDX3, CITED4, CACHD1, DNPH1, KIAA1191, PPIH, TCEAL4, ALKBH5, RPS16, VMP1, PCSK9, CHTOP, NRP1, LRRC1, LAP3, TMEM205, AK3, NAMPT, SLC22A23, OSBPL1A, GOLGA7, CALD1, ENO3, FUCA1, SLC17A5, AMHR2, DPF2, NOP53, FLOT1, AFP, DCXR, KPNA3, LRRC8D, HSD17B10, ID2, PIK3R1, HES1, FZD6, GPR137, CLTB, CCNK, CD24, ASAP2, TPM2, SLC11A2, HMGCR, NPDC1, CP, MAPK13, TACC1, GAK, E2F3, TTC4, RPL18, IDH3B, ACADM, FAAP100, DPH2, PLAC8, COMMD3, SASH1, GASK1B, KLHL42, ACTG1, MMP1, KLF6, NINJ2, SLC8B1, NCOA6, GEMIN4, RPS10, MAN2A1, OGA, GALNT11, OSGEP, PAQR4, RAC2, AMZ2, RPL34

Column: 1757-2215-4-21.nxml--Down-regulated
Caption: the cell lines clustered according to the drug used in generating the resistance (Figure **1**)  Top 20 genes down- and up-regulated in each drug resistance phenotypePaclitaxelAPOA1GAGE6XAGE1SCRG1GAGE7BALBVSIG1REG4AFPFAM112BRP1-32F7.2ADH1ANMUCTAG2ADH1CAMBPMMP1PRTFDC1GAGE5TSPAN12
Genes (20): GPC3, LDHA, SPOCK2, IGF2, RGS4, MAPK13, SPP1, SCARF2, NINJ2, SOX21, APOE, DDIT4L, CCL26, RFTN1, CLCA1, L1TD1, TCN1, DDIT4, CD44, THBS1

Column: 1757-2215-4-21.nxml--Up-Regulated
Genes (20): CDH11, CADM1, RRAGD, RFTN1, APOC1, SOX21, SCD, SPINT2, FABP5, MAF, CCL26, MT1F, APOE, SPOCK2, KANK4, PRSS8, MSMB, RENBP, NPC2, ITIH2

Column: 1757-2215-4-21.nxml--Unnamed_2
Genes (20): RHOU, PRSS3, MATN2, PRSS2, CD9, FKBP11, SERPIND1, LCP1, PRSS1, MAF, CCL26, KANK4, MSMB, WDR72, NNMT, ECHDC2, PRNP, A2M, TCN1, RRAGD

Column: 1757-2215-4-21.nxml--Unnamed_3
Genes (19): CEACAM6, LRRN4, TFF2, PAM, EEF1A2, NOS3, MTMR11, SERPINE2, GNG11, DPYSL3, GAGE6, REG4, WFS1, GALR2, ADAM15, HDHD5, CLYBL, MFGE8, PSG11

Column: 1757-2215-4-21.nxml--Unnamed_4
Genes (20): MLLT11, MYH4, CFB, PRSS1, POU2F2, CD96, ABCB1, GADD45A, RUNDC3B, TNFRSF11B, PRSS3, TXNIP, SGK1, CCN1, GNG11, GABARAPL1, PRSS2, CXCL8, LPXN, CXCL6

Column: 1757-2215-4-21.nxml--Unnamed_5
Genes (17): SCRG1, REG4, PRTFDC1, GTSF1, CTAG2, VSIG1, ADH1A, ADH1C, AFP, AMBP, NMU, MMP1, GAGE6, TSPAN12, ALB, GAGE5, APOA1
